Paper: PMC4405001
Source: Rummagene, which extracts columns of genes from supplementary tables. Genes are given as human symbols even where the study used another organism, and not in the table's order.

Column: v1.xml-TABLE_I-Gene
Genes (7): PSMB7, PSMB5, PSMB6, PSMB11, PSMB8, PSMB9, PSMB10
